Paper: PMC12102334
Source: Rummagene, which extracts columns of genes from supplementary tables. Genes are given as human symbols even where the study used another organism, and not in the table's order.

Column: 41598_2025_939_MOESM1_ESM.docx-1-Upregulated_proteins
Genes (7): COL22A1, PRSS3, CCL22, VIT, RNF128, KANK3, RASL12
